Paper: PMC7588666
Source: Rummagene, which extracts columns of genes from supplementary tables. Genes are given as human symbols even where the study used another organism, and not in the table's order.

Column: ebc-64-ebc20200013.nxml--DNA_glycosylase
Caption: several BER enzymes using some of these strategies (and summarised in Tables 1 and **2**)  Targeting BER intermediates and enzymesPTENBRCA1BRCA2ATMSHP1CDC4MRE11FANCGPALB2FAM175ABARD1
Genes (11): MBD4, MPG, MUTYH, NEIL1, NEIL2, NEIL3, NTHL1, OGG1, SMUG1, TDG, UNG

Column: ebc-64-ebc20200013.nxml--Synthetic_lethal_partner
Caption: several BER enzymes using some of these strategies (and summarised in Tables 1 and **2**)  Targeting BER intermediates and enzymesPTENBRCA1BRCA2ATMSHP1CDC4MRE11FANCGPALB2FAM175ABARD1
Genes (10): ABRAXAS1, ATM, BARD1, BRCA1, BRCA2, FANCG, FBXW7, MRE11, PALB2, PTEN
